Paper: PMC13149966
Gene lists read by software from the paper's tables and supplementary files (Rummagene). Names were converted to human gene symbols, whatever the organism studied; row order is not kept.

Column: 41467_2026_70853_MOESM5_ESM.xlsx-Supplementary_Data_3-Supplementary_Data_3_NANP_correlated_genes_with_p_0_05_in_TCGA_GBM_samples
Genes (226): MOCS3, C1orf74, NUP160, ITPK1, GTPBP10, MOSPD1, FKBP8, CALCOCO1, GNAI3, HNRNPF, RANGAP1, NSMCE2, NTNG2, NUDCD1, NISCH, AURKA, FPGT, GGH, PRIM2, CHST1, CPNE3, METTL2A, SPRYD3, PIP5K1A, MCF2L, UNG, CRNKL1, ITCH, ACTR5, CSTF1, MLXIPL, CLSTN1, CHADL, SHANK3, EHD3, WDR76, ATL3, YTHDF3, CENPL, TMEM38B, NIP7, TBCE, RBBP4, SNRPB2, PLXNB3, TNK2, GINS1, KTI12, DARS2, METTL2B, TMEM106C, SP3, PEX13, RAPGEF3, TEAD2, PHTF2, GRPEL2, MTFR1, DSN1, MRPS30, ABLIM1, KIAA0513, SLC30A7, ABR, PCLAF, MAP1A, GINS2, GINS4, TFB2M, RPAP2, CYP46A1, CBX7, POLR3F, PINK1, PRIM1, RAD1, MCM6, NRAS, NUP37, TTC27, MIER1, KIF1C, TMEM121B, NANP, CAMTA2, ADAMTSL2, GABARAPL1, RNF114, PDGFB, ELMOD2, SUN2, TIMM8A, GTF3C3, SLC31A1, TP53RK, SYNGR1, DBF4, RNF2, UBXN2A, PACS2, COPB1, SLBP, LMTK3, DUSP11, POLD3, SPTY2D1, TGS1, KLF10, MAP3K10, CHEK1, DEPDC1, TIPRL, RBBP8, PICK1, TAL1, BRIX1, LYPLA1, NVL, NOP56, APBB1, DPM1, SNRPB, NXT1, THAP5, FRY, E2F6, RFC5, ZNF140, DCTN1, TOM1L2, ZC3H7B, PRPF4, CDK2, CCDC92, MAPK8IP2, AHCY, PSMG1, ZCCHC4, RBBP9, TMED2, MRPL42, TMEM68, TFAM, GORAB, LRRC57, UTP23, DDX20, CCDC138, PRDX4, RPRD1B, ATP6V0A1, POT1, SNRNP40, SBF1, EXOC3, POLE2, CDK1, CENPK, BFAR, BZW1, NHEJ1, SLC7A5, NALCN, HAUS1, ZMYM1, DR1, FIRRM, RINT1, CBX3, RMI1, THAP1, PCNA, MPRIP, CDCA7, CCDC59, BTG3, POLR2D, CKS2, CDC73, LIN9, MAGOH, XRCC5, ZNF658, INTS7, ABRAXAS1, CLIP3, RIT1, SKP2, TMOD2, RAE1, C4orf46, ERGIC3, NCDN, AP1B1, YIPF6, CCT8, TRMT6, ANK3, ZNF630, CDCA4, LRRC42, NUP54, POGLUT3, GART, SMAD5, IFT52, CASP6, MIER3, XRN2, HSPA13, EVI5L, FAIM2, KLC2, GRIPAP1, C2CD2L, PNMA8B, TBL2, PRRT1, MRPL39, PI4K2B, CRTC1, RABEP2, RNF115, FBXL16, C8orf76, SIKE1
